Source: Rummagene, which extracts columns of genes from supplementary tables. Genes are given as human symbols even where the study used another organism, and not in the table's order.

Genes (6): C2, C4A, C6, C3, C5, C7
Column: mmc4.xlsx-Table_S3-Unnamed_7

Paper: PMC13626933
